Paper: PMC3434017
Gene lists read by software from the paper's tables and supplementary files (Rummagene). Names were converted to human gene symbols, whatever the organism studied; row order is not kept.

Column: 1471-2164-13-308.nxml--Unnamed_0
Caption: exhibited within-library redundancy whereas only one of each was found in the male and E**2**  Temperature responsive genes found in SSHHSPA8HSP90B1CIRBPHSBP1HSP90AA1HSPD1SERPINH1
Genes (10): AMH, CYP19A1, DMRT1, FOXL2, NR0B1, SF1, SOX8, SOX9, WNT4, WT1

Column: 1471-2164-13-308.nxml--Name
Caption: exhibited within-library redundancy whereas only one of each was found in the male and E**2**  Temperature responsive genes found in SSHHSPA8HSP90B1CIRBPHSBP1HSP90AA1HSPD1SERPINH1
Genes (7): CIRBP, HSBP1, HSP90AA1, HSP90B1, HSPA8, HSPD1, SERPINH1

Column: 1471-2164-13-308-S2.xls-genemerge_bp_txt-Contributing_genes
Caption: from genes with human homologs found in all three SSH libraries [47] (Additional file **2**)  Additional file 2GeneMerge for biological processes. GeneMerge determined over-represented GO terms for my gene set given a human gene set background. The cut-off was set to P < 0.05  Click here for file
Genes (13): AFP, ALB, ANKRD12, ANXA2, APC, ARID4A, ASH1L, BBX, COPB2, EIF3M, GPX1, MMP2, NPM1

Column: 1471-2164-13-308-S2.xls-genemerge_bp_txt-Unnamed_7
Genes (20): AKAP9, APC, ASH1L, BCLAF1, BRIP1, CDC42, CHRNA1, COL12A1, EIF3M, EPRS1, FTH1, GPX1, HSP90AA1, HSPD1, MMP2, MYL1, PAM, PRDX1, RPL18A, TTN

Column: 1471-2164-13-308-S2.xls-genemerge_bp_txt-Unnamed_8
Genes (11): ALB, CDK7, COL1A2, HSP90B1, NPM1, PDIA6, PEPD, RPF2, RPL37, SEC23A, TCP1

Column: 1471-2164-13-308-S2.xls-genemerge_bp_txt-Unnamed_11
Genes (6): CHRNA5, ILF3, LUM, NREP, TIMCC, TXN

Column: 1471-2164-13-308-S2.xls-genemerge_bp_txt-Unnamed_12
Genes (5): COPB2, FETUB, RPL10A, SERPINH1, TCP1

Column: 1471-2164-13-308-S1.xls-Sheet1-Match
Caption: enriched for mRNAs that accumulate at higher levels at the male-producing temperature with exogenous estradiol-**1**  Additional file 1Homology searches for subtraction libraries. Homology searches for sequences from all 3 libraries. The table includes clone identifier, match, accession number, e-value, library, and redundancy  Click here for file
Genes (169): ABITRAM, ACTC1, ACTG1, ACTR10, ADGRA3, AFP, ALB, ANKRD12, ANXA2, ANXA5, APC, ARID4A, ASH1L, ATP5PB, ATP5PF, BBX, BFSP1, BLNK, BNIP3, BRIP1, BZW1, C2CD5, CA3, CD164, CDK7, CHRNA1, CHRNA5, CIRBP, CKB, CLTCL1, COL12A1, COL1A2, COPB2, COX6A1, CTBP1, CYTL1, DAAM2, DDX1, DDX17, DDX5, DERL2, DRAM2, DTD1, DTNB, EEF1B2, EFR3A, EIF3M, EPRS1, ERV3-1, ESR2, FAH, FAHD1, FBXO3, FETUB, FGG, FLG, FTH1, GGPS1, GLDC, GNG11, GPX1, GSTM2, HAT1, HBZ, HDAC2, HMGB1, HMGB3, HMGN1, HNRNPAB, HSBP1, HSP90AA1, HSP90B1, HSPD1, IMPA1, JAM2, JMJD1C, KIAA1143, KIDINS220, KLHDC2, KLHL41, KNG1, LBR, LGMN, LRRC42, LUM, MAPK9, MDH2, MDN1, METTL4, METTL5, MMP2, MOCS2, MRPL47, MRPS9, MS4A3, MSMB, MTF2, MYL1, NCOR1, NEMF, NFE2L1, NFIB, NPM1, NREP, OGN, OR5M1, OXNAD1, PABPC1, PAM, PCNA, PDE4DIP, PDIA6, PEPD, PMS2, PNPLA8, POGLUT2, POLB, POTEF, PPIL6, PRDX1, PRMT7, PRMT9, QPCT, RAN, RBM6, RGL1, RPF2, RPL10A, RPL22L1, RPL27A, RPL35A, RPL6, RPS12, RPS15, RPS6, RUSC2, SAMM50, SAT1, SCCPDH, SDHA, SEC23A, SERPINA10, SERPINA3, SERPINE2, SERPINH1, SFT2D1, SKIC3, SREK1IP1, SRP19, STMN1, STXBP3, SYF2, TMEM167A, TOP2B, TTN, TTR, TXN, TXNL4B, UQCRB, VDAC2, VTA1, WASHC5, WDR75, WSB1, XYLB, ZNF143, ZNF586, ZNF598, ZNF644
